Paper: PMC10920992
Gene lists read by software from the paper's tables and supplementary files (Rummagene). Names were converted to human gene symbols, whatever the organism studied; row order is not kept.

Column: CAS-115-905-s001.docx-3-1
Genes (35): ACVR2A, APC, BMPR1A, CCND1, CCND3, CCNE1, CDK6, CDKN1B, CDKN2A, CTNNB1, EGFR, EPHA2, ERBB2, ERBB3, FBXW7, FGFR2, KRAS, MAP2K1, MAP2K4, MAP2K7, MAP3K13, MYC, NRAS, PIK3CA, PIK3R1, PTEN, RASA1, RB1, RNF43, SMAD2, SMAD4, SOX9, TERT, TGFBR2, VEGFA

Column: CAS-115-905-s001.docx-4-1
Genes (29): ARHGAP5, ARID2, ATM, B2M, BAP1, BRCA1, BRCA2, CASP8, CD274, CDH1, CDK12, CDX2, CHD4, ELF3, GATA6, HLA-B, ITGAV, JAK2, KDM6A, KMT2C, KMT2D, MDM2, MUC6, PBRM1, PDCD1LG2, PIGR, RHOA, STK11, TP53
